Paper: PMC11255896
Gene lists read by software from the paper's tables and supplementary files (Rummagene). Names were converted to human gene symbols, whatever the organism studied; row order is not kept.

Column: main.nxml-Table_2-Gene_name
Genes (5): EPHA3 C1QTNF1 FBLN1 PIK3C2G SLIT2
